Paper: PMC5446393
Source: Rummagene, which extracts columns of genes from supplementary tables. Genes are given as human symbols even where the study used another organism, and not in the table's order.

Column: 41598_2017_2655_MOESM2_ESM.xls-Combined_Use-HGNC_symbol
Caption: Supplementary table 3
Genes (229): ABCB1, ABCC1, ABCC3, ABCC4, ADGRA1, AKAP9, AKT3, APC, ARHGAP26, ARID2, ARPP21, ATM, BCL2L11, BCL9, BDP1, BIRC3, BIVM-ERCC5, BLM, BLNK, BMP2, BMP4, BRCA2, BRD2, BRIP1, BUB1B, C5, CALR, CARS1, CCNB1IP1, CCND3, CD180, CD44, CD47, CDH11, CDH13, CDHR2, CDK6, CENPH, CHEK2, CIC, CIITA, CLP1, CLTC, CLTCL1, CNTRL, CREBBP, CSF1R, CSF2RB, CSF3R, CYLD, DAPK1, DLX2, DUSP22, E2F1, EGFR, ELF1, ELL, EPHA6, ERBB2, ERBIN, ERCC3, ERCC5, ETS2, ETV7, EWSR1, EXT1, FANCD2, FANCF, FGR, FHIP2B, FHIT, FIP1L1, FLCN, FLT3, FOXM1, FOXO1, FRK, FZD2, FZD3, FZD6, GAS2, GAS7, GLI2, GNAS, GPHN, H2BC1, HIP1, HLF, HNF1A, HOXA1, HOXA10, HOXA11, HOXA2, HOXA9, HOXB13, HOXC13, HSP90AB1, HTR1A, IKZF2, IL2RB, IL7R, IRF4, ITGA5, ITPR1, JAK3, JAZF1, KAT6A, KAT6B, KIAA1549, KLF3, KMT2A, KNL1, LASP1, LCK, LEF1, LIFR, LPP, LRP1B, LRP6, MAD1L1, MAML2, MAP1B, MAP2, MAP3K19, MARVELD2, MASTL, MCCC2, MDM4, MECOM, MEIS1, MET, MLH1, MPL, MRPS27, MUC2, MYH11, MYH9, MZF1, NACA, NAIP, NBN, NCOA4, NF1, NFAT5, NFKB2, NIN, NLK, NONO, NOTCH1, NOTCH4, NSD2, NUMA1, NUP214, NUTM1, PCM1, PCSK7, PDE4DIP, PDGFRB, PER1, PHF2, PHOX2B, PIK3R1, PIM2, PLCB1, PML, PMS1, POLR2A, PPARG, PRCC, PRDM16, PRG4, PRKDC, PRKN, PSIP1, PTH2R, PTPN6, PTPRD, PTPRT, RAD17, RAD52, RAD9A, RAG2, RAI14, RAPGEF1, RARA, RB1, RBM15, REL, RNF180, ROBO1, ROS1, SALL4, SEPTIN5, SH3TC2, SLC22A1, SLC22A2, SLC45A3, SOX6, SPECC1, SPI1, SRC, SRSF3, STIL, STK11, TAF1, TAF1L, TCF12, TCF3, TET1, TET2, TGFBR2, THRAP3, TNFRSF17, TPM3, TPR, TRIM24, TRIM27, TSC1, TSC2, TSHR, USP32, VNN1, XPA, XRCC2, XRCC3, XRN2, YES1, ZMYM2, ZNF674

Column: 41598_2017_2655_MOESM2_ESM.xls-Combined_Use-GENE_ID_SNPEFF
Caption: Supplementary table 3
Genes (229): ABCB1, ABCC1, ABCC3, ABCC4, ADGRA1, AKAP9, AKT3, APC, ARHGAP26, ARID2, ARPP21, ATM, BCL2L11, BCL9, BDP1, BIRC3, BIVM-ERCC5, BLM, BLNK, BMP2, BMP4, BRCA2, BRD2, BRIP1, BUB1B, C5, CALR, CARS1, CCNB1IP1, CCND3, CD180, CD44, CD47, CDH11, CDH13, CDHR2, CDK6, CENPH, CHEK2, CIC, CIITA, CLP1, CLTC, CLTCL1, CNTRL, CREBBP, CSF1R, CSF2RB, CSF3R, CYLD, DAPK1, DLX2, DUSP22, E2F1, EGFR, ELF1, ELL, EPHA6, ERBB2, ERBIN, ERCC3, ERCC5, ETS2, ETV7, EWSR1, EXT1, FANCD2, FANCF, FGR, FHIP2B, FHIT, FIP1L1, FLCN, FLT3, FOXM1, FOXO1, FRK, FZD2, FZD3, FZD6, GAS2, GAS7, GLI2, GNAS, GPHN, H2BC1, HIP1, HLF, HNF1A, HOXA1, HOXA10, HOXA11, HOXA2, HOXA9, HOXB13, HOXC13, HSP90AB1, HTR1A, IKZF2, IL2RB, IL7R, IRF4, ITGA5, ITPR1, JAK3, JAZF1, KAT6A, KAT6B, KIAA1549, KLF3, KMT2A, KNL1, LASP1, LCK, LEF1, LIFR, LPP, LRP1B, LRP6, MAD1L1, MAML2, MAP1B, MAP2, MAP3K19, MARVELD2, MASTL, MCCC2, MDM4, MECOM, MEIS1, MET, MLH1, MPL, MRPS27, MUC2, MYH11, MYH9, MZF1, NACA, NAIP, NBN, NF1, NFAT5, NFKB2, NIN, NLK, NONO, NOTCH1, NOTCH4, NSD2, NUMA1, NUP214, NUTM1, PCM1, PCSK7, PDE4DIP, PDGFRB, PER1, PHF2, PHOX2B, PIK3R1, PIM2, PLCB1, PML, PMS1, POLR2A, PPARG, PRCC, PRDM16, PRG4, PRKDC, PRKN, PSIP1, PTH2R, PTPN6, PTPRD, PTPRT, RAD17, RAD52, RAD9A, RAG2, RAI14, RAPGEF1, RARA, RB1, RBM15, REL, RNF180, ROBO1, ROS1, SALL4, SEPTIN5, SH3TC2, SHLD3, SLC22A1, SLC22A2, SLC45A3, SOX6, SPECC1, SPI1, SRC, SRSF3, STIL, STK11, TAF1, TAF1L, TCF12, TCF3, TET1, TET2, TGFBR2, THRAP3, TNFRSF17, TPM3, TPR, TRIM24, TRIM27, TSC1, TSC2, TSHR, USP32, VNN1, XPA, XRCC2, XRCC3, XRN2, YES1, ZMYM2, ZNF674
